Paper: PMC13763621
Source: Rummagene, which extracts columns of genes from supplementary tables. Genes are given as human symbols even where the study used another organism, and not in the table's order.

Column: v1.xml-Table_1-Gene
Genes (29): PIK3R2, CTCF, PDGFRA, CARD11, BRAF, FGFR4, LRP1B, ERBB2, IKZF1, KIT, KMT2C, POLE, TCF3, TERT, GATA3, ARID1B, CBLC, EPHA3, CBL, MET, RAD50, NF1, HGF, ROS1, TSC1, GRIN2A, GNAS, FAS, DNMT3A
